Paper: PMC9852835
Source: Rummagene, which extracts columns of genes from supplementary tables. Genes are given as human symbols even where the study used another organism, and not in the table's order.

Column: Table2.XLSX-Table_S2-Table_S2_The_sets_of_splicing_factor_genes_pathway_genes_and_marker_genes_of_immune_proliferation_and_stemness_signatures
Caption: Click here for additional data file
Genes (119): AGGF1 C9orf78 CCAR1 CCNQ CD2BP2 CDC5L CDK11A CDK12 CELF4 CFAP20 CLK4 CWC22 DDX17 DDX18 DDX20 DDX23 DDX27 DDX3X DDX41 DDX5 DDX50 DHX16 DHX35 DHX36 DHX9 EEF1A1 EFTUD2 EIF2S2 ELAVL1 ELAVL2 ELAVL4 FRA10AC1 FUBP1 FUBP3 GPATCH8 HNRNPCL1 HNRNPD HNRNPDL HNRNPH3 HNRNPK HNRNPL IGF2BP3 INTS4 INTS6L INTS7 KIN MBNL2 MOV10 MTREX NCBP1 NELFE NOVA1 NSRP1 PABPC1 PCBP1 PCBP2 PCBP3 PHF5A PLRG1 PPIG PPIL1 PPIL4 PRP4K PRPF3 PRPF38B PRPF39 PRPF40B PSIP1 QKI RALYL RBBP6 RBM10 RBM15B RBM25 RBM26 RBM27 RBM7 RBM8A RBMX RBMX2 RNF20 SF1 SF3B1 SF3B2 SF3B3 SNRNP200 SNRNP35 SNRNP48 SNRPD3 SNRPN SPEN SRSF2 SRSF5 SYNCRIP TCERG1 THOC5 THOC6 THOC7 THRAP3 TIA1 TIAL1 TNPO1 TRIM24 TTC14 U2AF1 U2AF2 U2SURP VIRMA WBP11 WBP4 ZBTB35 ZC3H13 ZC3H18 ZC3H4 ZCCHC8 ZCRB1 ZMYM3 ZNF207 ZRSR2

Column: Table2.XLSX-Table_S2-Unnamed_1
Caption: Click here for additional data file
Genes (36): DNA2 FEN1 LIG1 MCM2 MCM3 MCM4 MCM5 MCM6 MCM7 PCNA POLA1 POLA2 POLD1 POLD2 POLD3 POLD4 POLE POLE2 POLE3 POLE4 PRIM1 PRIM2 RFC1 RFC2 RFC3 RFC4 RFC5 RNASEH1 RNASEH2A RNASEH2B RNASEH2C RPA1 RPA2 RPA3 RPA4 SSBP1

Column: Table2.XLSX-Table_S2-Unnamed_2
Caption: Click here for additional data file
Genes (33): APEX1 APEX2 FEN1 HMGB1 LIG1 LIG3 MBD4 MPG MUTYH NEIL1 NEIL2 NEIL3 NTHL1 OGG1 PARP1 PARP2 PARP3 PARP4 PCNA POLB POLD1 POLD2 POLD3 POLD4 POLE POLE2 POLE3 POLE4 POLL SMUG1 TDG UNG XRCC1

Column: Table2.XLSX-Table_S2-Unnamed_3
Caption: Click here for additional data file
Genes (47): BIVM-ERCC5 CCNH CDK7 CETN2 CUL4A CUL4B DDB1 DDB2 ERCC1 ERCC2 ERCC3 ERCC4 ERCC5 ERCC6 ERCC8 GTF2H1 GTF2H2 GTF2H2C GTF2H2C_2 GTF2H3 GTF2H4 GTF2H5 LIG1 MNAT1 PCNA POLD1 POLD2 POLD3 POLD4 POLE POLE2 POLE3 POLE4 RAD23A RAD23B RBX1 RFC1 RFC2 RFC3 RFC4 RFC5 RPA1 RPA2 RPA3 RPA4 XPA XPC

Column: Table2.XLSX-Table_S2-Unnamed_4
Caption: Click here for additional data file
Genes (23): EXO1 LIG1 MLH1 MLH3 MSH2 MSH3 MSH6 PCNA PMS2 POLD1 POLD2 POLD3 POLD4 RFC1 RFC2 RFC3 RFC4 RFC5 RPA1 RPA2 RPA3 RPA4 SSBP1

Column: Table2.XLSX-Table_S2-Unnamed_5
Caption: Click here for additional data file
Genes (41): ABRAXAS1 ATM BABAM1 BABAM2 BARD1 BLM BRCA1 BRCA2 BRCC3 BRIP1 EME1 MRE11 MUS81 NBN PALB2 POLD1 POLD2 POLD3 POLD4 RAD50 RAD51 RAD51B RAD51C RAD51D RAD52 RAD54B RAD54L RBBP8 RPA1 RPA2 RPA3 RPA4 SEM1 SSBP1 SYCP3 TOP3A TOP3B TOPBP1 UIMC1 XRCC2 XRCC3

Column: Table2.XLSX-Table_S2-Unnamed_6
Caption: Click here for additional data file
Genes (13): DCLRE1C DNTT FEN1 LIG4 MRE11 NHEJ1 POLL POLM PRKDC RAD50 XRCC4 XRCC5 XRCC6

Column: Table2.XLSX-Table_S2-Unnamed_7
Caption: Click here for additional data file
Genes (54): ATR ATRIP BLM BRCA1 BRCA2 BRIP1 CENPS CENPS-CORT CENPX EME1 EME2 ERCC1 ERCC4 FAAP100 FAAP24 FAN1 FANCA FANCB FANCC FANCD2 FANCE FANCF FANCG FANCI FANCL FANCM HES1 MLH1 MUS81 PALB2 PMS2 POLH POLI POLK POLN RAD51 RAD51C REV1 REV3L RMI1 RMI2 RPA1 RPA2 RPA3 RPA4 SLX1A SLX1B SLX4 TELO2 TOP3A TOP3B UBE2T USP1 WDR48

Column: Table2.XLSX-Table_S2-Unnamed_8
Caption: Click here for additional data file
Genes (124): ABL1 ANAPC1 ANAPC10 ANAPC11 ANAPC13 ANAPC2 ANAPC4 ANAPC5 ANAPC7 ATM ATR BUB1 BUB1B BUB3 CCNA1 CCNA2 CCNB1 CCNB2 CCNB3 CCND1 CCND2 CCND3 CCNE1 CCNE2 CCNH CDC14A CDC14B CDC16 CDC20 CDC23 CDC25A CDC25B CDC25C CDC26 CDC27 CDC45 CDC6 CDC7 CDK1 CDK2 CDK4 CDK6 CDK7 CDKN1A CDKN1B CDKN1C CDKN2A CDKN2B CDKN2C CDKN2D CHEK1 CHEK2 CREBBP CUL1 DBF4 E2F1 E2F2 E2F3 E2F4 E2F5 EP300 ESPL1 FZR1 GADD45A GADD45B GADD45G GSK3B HDAC1 HDAC2 MAD1L1 MAD2L1 MAD2L2 MCM2 MCM3 MCM4 MCM5 MCM6 MCM7 MDM2 MYC ORC1 ORC2 ORC3 ORC4 ORC5 ORC6 PCNA PKMYT1 PLK1 PRKDC PTTG1 PTTG2 RAD21 RB1 RBL1 RBL2 RBX1 SFN SKP1 SKP2 SMAD2 SMAD3 SMAD4 SMC1A SMC1B SMC3 STAG1 STAG2 TFDP1 TFDP2 TGFB1 TGFB2 TGFB3 TP53 TTK WEE1 WEE2 YWHAB YWHAE YWHAG YWHAH YWHAQ YWHAZ ZBTB17

Column: Table2.XLSX-Table_S2-Unnamed_9
Caption: Click here for additional data file
Genes (12): CD2 CD247 CD28 CD3D CD3E CD3G CD8A ICAM1 ITGAL ITGB2 PTPRC THY1

Column: Table2.XLSX-Table_S2-Unnamed_12
Caption: Click here for additional data file
Genes (7): CCNB1 CDC20 CDK1 CDKN3 MAD2L1 PRC1 RRM2

Column: Table2.XLSX-Table_S2-Unnamed_13
Caption: Click here for additional data file
Genes (107): ACTRT3 ADH5 ALX1 APLP1 ARMC9 ARMCX2 ASCC3 ATP11C BBS9 BCKDHB BMPR1A BOD1 C14orf119 CCL26 CDC123 CDH6 CENPH CENPI CPSF3 DACT1 DCUN1D5 DDX1 DHX15 DIAPH3 DIMT1 DLGAP5 DNMT3B DPH3 DTD1 EIF2AK4 EIF2B3 ERCC2 FANCB FGF2 FST FZD2 GBE1 GDF3 GNL2 GPR176 GPX8 HAS2 HAT1 HAUS1 HAUS6 HDAC2 HDX HESX1 HMGA2 HTR7 IARS1 ICMT IGF2BP1 INHBE IPO5 KIF20A KIF7 LIN28B MED20 MIS18A MMADHC MRPL3 MSH6 MTHFD1L MTHFD2 MTREX MYCN NMNAT2 NREP ORC1 OSTC PAICS PDHB PFAS PLAA PLRG1 RAB3B RAD1 RARS1 RARS2 RIOK2 ROR1 RPF2 RRAS2 RTRAF SAMM50 SEC11A SIRAL1 SLC24A1 SLC25A3 SNRPD3 SNX8 SOHLH2 TBC1D16 TBCE TET1 TEX10 TM2D2 TRIM24 TRNT1 TRPC4 UBE2K UGGT2 UTP6 XPOT XRCC5 XXYLT1
